Gene lists read by software from the paper's tables and supplementary files (Rummagene). Names were converted to human gene symbols, whatever the organism studied; row order is not kept.

Genes (1888): PPIG CD38 RRP36 BIRC6 TLR7 EXOSC2 EPS8 RYBP DEDD PLD3 DDX3X EDEM1 PLAG1 FASN SEC62 SH3BGRL2 ARHGAP1 IER5 ORC2 EIF4G2 CLN6 ZRANB2 ARL5B CLIC4 SIAH2 SETD2 SCARB1 RHOB TRMT13 NR2F6 STK33 FKBP4 ZC3H4 TRAPPC10 SH3PXD2A APOB BCAP29 MECP2 PTPA CDC40 KCMF1 TP53INP2 CTSA ATF6 CCNE2 TRRAP VPS4B PPP1CC ZER1 CALM3 MTMR14 TRA2B GAK CDR2L RRAGD USP7 ZNF100 POLR1F PLPP3 SRPK1 ERBIN PSIP1 NIBAN1 KLHL42 PPIA DUSP6 SMARCD3 UBN2 GPR155 ZKSCAN1 CCND2 SLC38A2 MED28 MAN1A1 FAABTP FUT4 TMEM33 ZNFX1 ATG2B SOAT1 RAB13 UBE2F IRGQ VPS36 PRKRA MKLN1 SCAF8 DENR PPM1G TPRG1L POMZP3 ACTA2 CTBP1 KIF13A ZFP91 DOP1B ASB7 POLE4 UBTD2 CCT8 SZRD1 MAD2L1 PRRG4 EIF2S2 F2RL1 IQGAP1 PSMD2 PLEKHA6 CYRIA ZBTB14 TBC1D13 TMEM106B CLK1 DAXX HAS3 CMTR1 GSK3B FHOD1 STX4 MYRF CMTM3 ERAL1 TRMO RGS2 AGTPBP1 HAS2 PDE12 TAF13 MMGT1 ZNF121 TCF12 MAP4K3 USP6NL MED21 LTAP1 ADCY3 ARHGEF3 TSEN54 APH1A CFL1 MCM3 KLF12 PRKD3 ZNF148 RCC1 FAT4 FRS2 UBXN4 CAMK2N1 ZNF585A SLC4A1AP PRPF40A ZMYM4 DUS1L DDX60L MMS22L MSL2 PGM2L1 ARL6IP1 ZC2HC1A SRSF2 COX7A2L ALDH1A1 TMED4 TRIM35 GOLM1 GATA6 SPINT2 RUNX3 HMGCS1 GOLT1A POMT1 NUP54 RUBCN DCBLD2 TMED10 NMT2 ELK4 MRAS ARIH2 RNF111 TUBB2A CEP76 JUN XYLT2 STAC AKAP11 CDH1 TMEM38A CTBP2 DRC4 USP24 CCDC80 LPIN3 IMP3 REV1 ERO1A KLF9 THAP2 PAPSS2 TRAF6 HSPA9 AKIRIN1 NIPAL1 ZNF676 STK17B UPF2 NREP GMNN BCL2 FERMT1 SOCS3 ZNF329 SUMO3 NT5C2 LUC7L2 LMO7 SAMD12 ZNF503 SIRT1 PTPN1 PSMB4 ELF2 EEF2 BCL6 DEGS1 LPIN1 DENND6A NRF1 DNAJC11 TAF2 DENND3 TAOK1 GEMIN8 YARS1 CPEB3 CENPQ MTMR10 AARS1 SFT2D1 AKR7A2 DNAJA1 HNRNPA2B1 RCOR1 ARID3B EIF3I ZNG1A SASH1 CHST15 TNFAIP3 MAF1 AKAP10 COX7A2 GDA PPP1R15B RASA1 LHX4 FAM50B MLEC ADPGK FHIP2A STRIP1 HNRNPR AP3S2 POLR2F PLCG1 SLC39A14 SNRNP200 SOX4 TRAPPC13 SETD5 SLC35D1 YIPF3 ARHGAP21 CEP350 EGR1 PTGFRN RUNDC1 TM9SF4 RIMOC1 STAU1 BCR IDI1 RUSC1 ENPP5 KLF3 ZDBF2 LDLRAP1 TIMP3 NUP107 SATB1 XPO1 PANK3 EGLN3 TFAP2C TASOR2 ESPL1 FXR1 TGFBR2 SPR VHL KLF2 BAG4 DYNC2H1 SLC41A1 NF1 PEDS1-UBE2V1 KANSL3 NHLRC2 EVA1B TRIP10 SRP54 KLF4 GPC3 GPSM2 USP47 PAX9 TSR1 MAP3K9 ICA1L AAK1 PIK3C2B MTMR6 SESN2 CCNG2 DNAJB11 ADD3 CSNK1D SMU1 POP7 RFX3 FASTKD5 ZBTB7A ZNF681 EMID1 HSDL2 FLVCR1 GNA12 MICU3 MAN2A1 SEC63 AIP MYO10 BAZ2A UBE2I TICAM1 CYRIB PEX13 IGSF8 CHUK UNC50 BRD10 PGRMC1 POLQ FBXL5 IBA57 PIK3R2 LIN28A CDKN1B SPAG5 ENPP4 RTN4 CALM2 TCF7L1 TBC1D22B COL3A1 PNP SEMA7A QRICH1 ESR1 MAPRE2 PHF3 RAD23B CMPK1 OXR1 TMED7 ASAP1 STYX THOP1 USP37 ARL2 ZCCHC9 RABL3 CLDN2 PPP2R3C FAM241A KCNJ2 RXRA MAGT1 STXBP4 COL5A2 TOR1A KLHDC10 KMT5B PTPRE STX16 EZR DPAGT1 TENT4A MOB3B R3HCC1L ZNF136 HACL1 CXCL2 PDIA3 KMT2D MINK1 VDAC2 NEK6 SMURF2 ATP6V0E1 PDCD4 DUSP10 FLOT1 TTI1 YWHAE ARRB1 KDM3B KBTBD6 NUCKS1 IFI44 SMAD5 POGZ NOL9 ADRA2C ANLN GLCCI1 NPC1 EIF5B ZBTB11 LSM3 SLC17A3 HSPA1L TMEM245 JOSD1 RLIG1 SLC19A2 LEPROT PHIP CD82 CGNL1 DNMT1 ZNF770 ADPRS MEIS1 RNF26 SSX2IP NPAT PI3 ZNF106 MTMR9 RICTOR PAWR ACER2 BMP2K RTL8A PRDM4 GORASP2 EEF1A1 TSHZ3 TLR3 KCNB1 SYNJ2BP HSPG2 CLCC1 RNF41 S1PR1 RPL34 FUCA1 MBD6 GPR137C LRP6 DPYSL2 CMIP GATM SALL4 RBP1 RPL22 SMAD1 SART3 RNF168 AP3B1 LASP1 ICE1 DDX5 BNIP3L SLC7A1 TANC2 GBP3 PRPF38A SIRAL2 ATXN2L LRRC8D FOXA1 TTK SRSF6 POFUT1 CAST INPP4B GPR63 POLR1A YTHDC1 RNF216 AHR DHX15 HYAL2 COPG1 PIK3R1 SESN1 PDGFRA PAK2 CAPNS1 CNOT7 RAB21 TSG101 RETREG3 CCND3 DUSP12 HSPA8 RRP1B MKI67 ARSK NAP1L1 GANAB CNST EMC3 HES1 ICMT PPM1A RUSC2 ARL6IP6 HDAC3 ZDHHC7 IL15 RAD54L2 MSMO1 C6orf120 FEN1 E2F1 ABCF2 HK2 PKNOX1 SP4 DLGAP5 RFX5 YWHAG AGA SMURF1 RBBP7 GAS1 CAP2 CEP135 ATP5MG CGN ADAMTS4 LTN1 PSMD4 MED1 XPNPEP3 SLAIN2 C2orf69 CLP1 UBR4 BCL2L2 LIN7C TOR3A HSPA13 ALAD RTL8C VCPIP1 GPAT4 CCT2 PGK1 B4GALT1 UQCRH NODAL TRAF4 SERPINB9 AFP PLAAT3 ODC1 ESCO2 KRT10 SPTLC1 ATP6AP1 SDHB UNC45A SIN3A SPRYD7 OTUD3 ABHD17C XPR1 HINT1 IPMK DPM2 DUSP5 DUSP1 NCOA6 PHC3 MCUB TACC3 USP46 PCGF3 PPT1 NUBP1 EPHA2 B4GAT1 BRMS1L BNIP1 PPP6R1 ZMYND11 ODR4 EEIG1 ACTN4 ROCK2 BACH2 SPOP SPIN1 POMK USP31 EXTL2 ACVR1B GNG12 AKIRIN2 NUP133 G3BP1 VASN GCH1 RAN LRRC58 RDH10 DDX23 EEF2K PPP6C SEC24A SOX2 TNIP2 SNX4 INTS14 ZBTB18 MCCC2 IFIT5 PMAIP1 CTSC ACP2 DKK3 C6orf62 TMBIM6 NCAPG GLTP CCDC137 CDK2AP2 CCNI KIF2C ZBTB41 KATNAL1 GYS1 NKRF METTL3 CDK5R1 ARMC8 RRM1 TIGAR MED13L SPTBN1 WSB2 CTPS2 COL4A3 ZNF532 TRIM8 SMARCD1 PRKCE SLAIN1 PKDCC MUL1 GOLGA2 PHAF1 PLBD2 SNRPD1 HAUS3 NCOA5 ZNF700 SNTB1 TANC1 COPB1 ZNF43 AGGF1 CARD10 CIP2A SUB1 ESYT2 HDAC1 CLPTM1L AGBL5 PHB1 PTER ATP5F1C WDR36 MRPS27 CRY2 PCYT1A ZNF830 AVL9 ZFAND6 FNBP4 NSD1 HCFC2 FOXK2 CD200R1 NRAS RPS6KA1 HUWE1 ASF1A NR1D2 KDM3A TMEM212 C5 ANXA4 NSMCE4A ARF3 BCL9L SLC12A7 RPP14 UTP3 SCD PPRC1 NUDT19 C2orf42 EIF5 HSP90AA1 RPRD1B RBSN STARD7 SREBF2 SDE2 TMEM143 CIAO1 ACVR2A FLNC CENPF PYGB RFX1 KIAA1586 EFNA5 TOMM70 B4GALT6 NCKIPSD DESI2 BAZ1B RPS27A SLC38A9 BLMH CTTNBP2NL SSR1 BSN FOXO1 ID4 HNRNPUL2 RCN2 UBE2O HSPA14 P3H2 SYDE2 ISG20L2 XRCC5 PDZD11 DNMT3A MYOF DAZAP2 CRKL KPNA4 PNN NUP188 BTG2 EIF1AX RUNX1 MACROD2 CUEDC1 SEC24B ADSS2 AFF4 SETD7 TNPO2 SHOC2 CDC5L GALE ZNF829 AAGAB FRMD6 ANKRD52 CHAF1A TUBB4B HOXD10 EIF2AK1 JPT2 FBXW11 MYCN GALNT18 SNAPC4 VAMP3 SEC23B CYTH2 RNF166 ZNF460 TBCEL UGCG FOXO3 RUMY1 CNN2 IGF2R ARID5B ALDH3A2 TIPRL NAA25 PLEC MAPK6 ELL UBL3 ATOSA MAPK1 TUBGCP3 GUCY1A1 CLEC2D EPB41L4B RTL6 IPO9 JAK1 BAMBI DIPK1A ZSWIM6 CTDSPL DDB1 YTHDF1 MYH9 DLAT TRIM41 EIF3L AP3M1 NCBP1 GIGYF1 PNRC1 EYA3 TFAM NFIA CPD QTRT2 FAXC TMF1 SEMA4D CHMP6 ANKIB1 EIF3B ZNF248 VCPKMT LPAR1 ZNF414 DNAJC8 ZNF567 DYNC1H1 RTCA CDC37L1 YWHAZ MTPN HSPA5 ACTA1 PPA1 HNRNPUL1 SUPT16H SEMA5A CAB39 CCT6A EXOC1 NNT NUP210 DPY19L4 LSM2 TTLL12 POGK MON1B ING2 CSTF2T MAPK1IP1L ARPP19 GLIPR1 KLHL15 F2R KPNA5 EIF4E CCDC97 ITGA5 NIPSNAP1 F11R HRH1 FBXO32 PAFAH1B1 CDK2 LARP4B PBXIP1 PIM2 SPRYD4 PURA PLG TXNL1 ZBTB39 CCT3 PFKP ZNF367 CLU ZBTB45 MTHFD1L STC2 DSG2 CHD7 ZNF621 CCAR1 TNRC18 RAB3GAP1 HAND1 FOXN3 ZNF573 TET3 ENC1 B4GALT5 CTNNB1 SEL1L NIP7 MORC2 YOD1 CD2AP EHMT1 FBLN1 MIB1 PDZK1 RAB11FIP5 LRIF1 NAPG USP16 ALDH9A1 CPT1A BCL3 MIMS1 CHRM1 SUPT4H1 ZNF324 PCBP1 THUMPD3 THBS2 MARCHF6 HSDL1 WAPL SF3A1 DBF4 CCR7 MRPL51 GCNT3 LPCAT1 ARIH1 DDX17 GLRX3 MYBL1 SOX9 ZNF704 NMI TMEM168 TMEM237 ATP8B2 FOCAD CDCA7L RALBP1 ZIC5 FGD4 COL2A1 IRF9 PRKAA1 MNT CARNMT1 NSD3 FRK TENT5A LSS CERK P2RX7 SPICE1 ANO8 LZTS3 DERL1 XPO4 HNRNPM TBCCD1 ZFYVE26 RSL24D1 COPS2 SQSTM1 TMED2 EXOC3L4 LONP2 RNF11 CMTR2 PCMTD1 CHRM3 PPP2R1B RALY CDC50A CDS2 ARHGEF26 ATP5MC3 FBXL3 USP36 WNK3 CEP120 DLX2 LIG4 SMCR8 DCAF12 PRPF38B TBC1D25 MED12L TCF20 NOLC1 BACE1 DRAM2 SRM TSPYL1 CMKLR2 MCU DOCK1 PITHD1 CA2 REEP3 TAB3 CASP2 CSE1L NLK NOTCH2 ZNF451 PPP2R1A FIG4 HMGCR KMT2A ARHGAP19 ELAVL1 RAP1B ALOX5AP ROCK1 FAM199X WDR26 FIGN VMA21 DNAJC1 MCM9 MICALL1 SPPL3 GMPPB SLC25A5 PPP1R12C RAB22A DNAJC13 EIF2S3 RFK ATXN1 LMNB2 NUTF2 ZRANB1 PRRC2C RAD9A NR2F2 WDCP TAF4 UTRN PLEKHA3 FILIP1L LMTK2 ZNF44 UQCRFS1 TMX3 L3MBTL2 WDR7 ARHGAP11A BHMT2 SGTB HOXA3 VEZT EGFR PTP4A2 SOCS1 ZNRF3 PDIK1L XIAP AGO1 HNRNPL PPP2CA BRI3BP FBXO5 SERPINE1 CAMSAP3 ASAP2 DDX24 ZNF267 CELF1 TARS1 ZGRF1 SPRY2 TMEM267 CBX1 WDR59 PSMD1 ZNF264 FTL FAM135A TSPAN1 UBE2J1 CEPT1 MAPK14 IFRD1 STAT3 RFFL CLASP1 UBXN1 ULK1 RMDN3 SFXN1 C9orf40 OTUD1 CS RBBP6 JCAD RGS3 RAB5A NFKBIA MFHAS1 FYN ADIPOR1 DHX38 GPAM LYRM1 UBE2B RPN1 TRNAU1AP DYNLRB1 CCNG1 MAML1 TMEM45A SPECC1L ZC3H3 HDLBP DLD SLC45A3 WDR55 ZBTB38 NEK7 TMTC1 YBX1 KMT2C TMPPE GUCY2C ZXDA TBK1 RNF19A TNKS2 GPN3 PYGO2 MIEF1 P4HB RPL27A HCN2 VPS25 EVI5 CDT1 EN2 DIP2B CCND1 PTEN RFLNB MSH2 PROS1 HK1 TMEM192 USP34 MED13 FSCN1 USP8 MTTP NFATC2 VCP POLDIP2 ZDHHC21 RMND5B THOC2 UBE2K TMEM123 WTAP CREB3L2 IFNAR2 SORBS3 NCAPD3 ABRAXAS2 IGF2BP1 TRIM36 TTL MED26 S100P ID2 MGAT1 TERF2IP FEM1C TGIF2 ANKRD50 CBX2 MTMR2 C2orf68 THBS1 MAPKBP1 NR2C2 CAV2 ITPRID2 SCAMP2 PTCD3 CANX RBM25 TNFRSF21 CCR6 CDC42SE1 CPSF6 MMD USP11 TMEM41B TTC3 OTULIN TUBA1B LAMA5 NECAP1 CENPA PRX UBXN2A C7orf25 HOXA5 PRR11 USP33 IRS1 AKT1 NSD2 MTHFSD EPRS1 KLF10 SORL1 POLR3D ATXN7L2 SERTAD3 ARF6 KLF5 E2F5 ADAMTS16 SLC16A9 STOX2 SLC35A2 SHMT2 PPP1CB PAG1 UBE2V2 OTUD6B ABHD17B CHMP2B TIRAP SLIT2 SOWAHA HHEX BHLHE40 COG3 MBTPS2 NDUFC2 BLOC1S6 RRAGA RND3 CPSF7 TMEM167A ZNF644 DVL3 ANKRD13C GRINA ZNF614 PIGM TOR1AIP2 AXIN2 INTS15 CAVIN1 SMC5 IRAK2 KDELR2 RGP1 IFNG SLC2A1 BPTF KIF5A NCAPD2 RBL2 HYCC2 SEC61A1 SMARCD2 ASPM ALCAM CLPTM1 CKAP2 TMTC4 NRBP1 MCM6 ZNF703 SDC4 ZBTB2 TUSC2 UBE2Q2 KCTD10 ADAM17 DCUN1D3 MGAT2 GNA13 SLC39A10 ACSL3 CCT5 SNX9 PPTC7 RNF187 RPL23A ACAA1 HSPA12A MGA ZC3H13 MAN1A2 TOMM20 MGAT4A UTP20 LAPTM4A TMEM87A ADNP XRCC2 MRPS2 AHSA1 PPP2R3A MAML2 SNX14 RALGPS2 USP42 ZBED4 LONRF1 GARS1 CDC25A RNF139 IRF2BP2 ZNF620 UBA2 PAM DCAF15 MGLL HOXD1 FAR1 NDUFS2 NFKBIZ GTSE1 MKRN3 GTF2A1 TMEM43 EPHA4 LCP1 DRAM1 KAT2B LAMC1 EFNA1 RAPGEF2 DNAJC21 SRSF1 PDGFRB DDIT4 ALB SERINC3 PAQR7 CNN3 BCAS2 CHST12 ABHD6 ARRDC3 ARHGAP35 SNIP1 NME4 IQSEC1 CHD6 AKAP13 INSIG2 PPP2CB OSMR ZNF430 MTF1 YWHAQ UTP25 NUAK2 CLINT1 CTDNEP1 PKM RARS1 PPP3CB UBE4A CAD AKAP8 ZNF597 SESN3 EXOC5 NUAK1 CTDSP1 ZNF711 CCN5 MTMR3 CCNA2 ACP1 CBX5 ARL4C LYPD6 SPOPL ABCA1 ITCH FUT8 BRD4 ANP32B HOOK3 DOCK5 PABPN1 CCP110 MTHFD2 BICRA TMEM38B ARL1 TBC1D20 GRK3 HLTF HBP1 EMC7 PSMC2 ZMPSTE24 PHF13 RIOK1 REXO1 UBE2A COL1A1 CCAR2 ZFPM2 NMT1 FAM107B CHAC2 ZSWIM1 SLITRK5 MEF2A EHBP1 CNOT6 HOXB3 APBB2 RACGAP1 ABHD3 NEDD1 SERPINB5 CORO1A PTBP2 SRSF9 CHRNA5 ELL3 KIF5B MSN SFT2D3 KIFAP3 CD46 ATG14 FSAF1 KPNA1 SIPA1L2 PLPBP NUFIP2 COL8A1 ANKRD42 ARL8A MYSM1 CYP2J2 COL4A2 HIBADH ATF1 DCBLD1 TMOD3 UBE3C CDADC1 PPP1R8 DDX54 SOCS5 PRKAA2 ITGB8 SLC9A2 KRIT1 FAM13A TADA3 ASXL2 GBF1 AEBP2 NCKAP1 RNF150 CDC23 MFN2 TRMT5 CRLF3 DPY19L1 ABT1 ZNF208 GLUD1 DMD MOB1A ZNF629 TIAM1 RNF8 DHX34 DDI2 GMPPA PON1 ARAF MXD1 A2M PIK3R4 HERC1 MRPL58 CCDC32 ANXA2 NCOA1 CLDN1 RAI1 UNC13D FAM117B INTS5 LAMP1 PPA2 PGCKA1 ADAMTS1 ZNF708 KLHL18 LMNB1 ZNF496 NOC3L CCNE1 CCDC47 MAGI1 TMEM127 YRDC TRIM44 SF1 ELOVL6 COX5A PRELID2 TMOD2 CCDC50 NOB1 PKIA JAG1 SKI ZFHX3 MAPRE1 GPATCH8 LMBRD2 MBNL2 QSER1 THNSL1 MBD2 ZNF90 DNAJB6 AGT RBMS1 ZNF675 SMYD2 NUDT21 RAB2B PSAT1 CHSY1 NFIL3 ANXA5 ASAH1 XPO5 GNS PARP16 PDP2 PURB ATIC THOC5 ATP5F1B PFN1 SPSB1 TOP1 DKC1 KRT80 TMEM183A PTGR3 ETFA MTMR12 SLC39A8 ZFP36L2 LDHB RBBP5 BRF2 ASCC3 DDHD2 MOV10 DNAH6 PCLO MRPL37 LRRC59 C10orf88 IRS2 MTUS1 EIF4EBP1 WDR82 PCIF1 UTP6 HOXB9 RAB14 COIL AFF3 SLC7A2 CLTC MEGF9 NARS1 MLX SNTB2 WWP2 ZFPL1 SNRNP48 ATP13A3 FN3KRP ZNF354B ERCC4 CPNE1 APBA2 PKP4 ZNF207 TRIM71 SLC40A1 PLXNA1 SPRY1 MAP2K1 CDC6 ZAP70 GNAI3 CHEK1 TOB2 PIAS1 HAUS6 LANCL1 PSME4 ARFGEF2 MRPL30 ZNF598 BUD23 PRRC1 FZD5 COQ8A DENND5B THRA IRF8 PSMD8 C5orf22 CACUL1 EGLN1 SEH1L LMBR1L UBQLN2 ZDHHC13 RAB11FIP1 TRIB2 AARS2 BCL2L1 SREK1 PGD GOLGA1 SPTY2D1 FAM193B MTDH ZNF75A ADAM9 MCOLN3 TSPAN3 MID1 ASH1L SOCS6 SIPA1L3 KRT73 KANK1 ENTREP2 PXDN SPEN CTSD AGO2 ELOVL2 CHST3 RNMT PGM3 SACK1G IVNS1ABP MORC3 ACTR10 PAIP2 PLAGL2 DPYSL3 TRIM14 BMI1 ZNF776 DESI1 ERRFI1 EIF3CL TPCN1 RECK ANKRD40 RAB12 SGMS2 ATP6V1E1 SERTAD2 PTK2 FKTN RAP2B APPBP2 BAZ2B ETV3 DMXL1 ZBED3 PTPN4 TMEM167B NUP42 VTA1 CDON SLC71A1 PBK ILF3 CKAP5 SOWAHC GEMIN5 BTAF1 MAT2A ZCCHC4 MED8 GJA1 NUCLEOLIN STK38 MOB3C HTT TBKBP1 TRIB1 TXNDC9 GNAQ CSRNP3 TECPR2 ARFGEF1 ANKHD1 RHPN2 CMTM6 CAND1 LYPLAL1 RGS16 UBIAD1 SIKE1 SATB2 BOD1L1 ZNF322 VCL C2orf72 TCAF1 CNIH1 TMEM64 RAP1A MTREX PTMA WASF3 STK35 HMMR SCN9A SUZ12 KIAA1958 MMP2 RASSF3 MFN1 SEMA6A SMO SMARCA5 FKBP10 SMG5 IREB2 B3GNT5 MOB1B RPAP2 ATXN7L1 CUL3 ZNF431 CLNS1A NIFK MTF2 MYL12A AGPAT3 TAB2 MRPS9 TMEM248 NEMF GRAMD2A NRP2 S100PBP PEA15 CDCA4 SSBP2 MSANTD3 AMMECR1L FAT1 SMARCC1 YIPF5 GNAI2 HNRNPA1 RHOBTB3 VPS39 CNTNAP3 ZFYVE21 RNASEH2B CCL20 GSC ZNF217 PIAS2 CCN1 PPDPF CAPZA2 FOXN2 CROT ATG4C PHACTR2 TRIAP1 G2E3 FGF9 PBRM1 CCZ1B ATP1B1 NLN H2BC5 ATG7 ACVR2B SLC26A1 HNRNPA0 ATP6V1G1 OXTR CDC42SE2 KIAA0930 TMEM138 MRPS23 EEF2KMT SAR1A C1orf174 STK40 ARPC2 GCC1 DNAJB9 PAXIP1 PHLDB2 MCL1 PIK3CA KLHL28 MSRB3 LEMD3 WRN RAF1 P2RY1 HIF1AN PDCD10 DTD2 CENPN MUC15 PGGT1B FIP1L1 SPIRE1 CYP26B1 F3 ADAM10 SPRED1 PITX1 POLR2J GCLM HPRT1 CEP55 GORASP1 PAQR5 SH3GLB1 LRRC8B NAPEPLD MLH3 PSMB2 ERBB3 SUSD6 CSNK1A1
Column: supplementary_data_table_bbae678.xlsx-Figure_5-Gene_ID

Genes (1891): CCDC32 PIM2 ARHGEF3 CEP120 CCT2 KDELR2 RNASEH2B LEMD3 HTT IRS1 CDC42SE2 DESI1 RAB14 POLR1F PMAIP1 MBD2 ATG7 HAND1 CLEC2D RNF41 TICAM1 TIMP3 SORL1 ZNF503 PAG1 NUDT21 ERCC4 PNP ACAA1 TPRG1L MTF1 TMEM237 SEC61A1 COX7A2L CTSD SPSB1 ADAM17 PIAS2 PITHD1 MFHAS1 MTHFD1L COPB1 F3 KRT73 SSBP2 EPS8 PCGF3 GORASP1 DPAGT1 ICA1L ANXA2 SPRYD7 IFI44 UNC45A TRIM44 MNT NOL9 CHAC2 ALCAM KMT2C HCN2 ZFAND6 ADNP GPN3 IRF2BP2 TSHZ3 DKK3 GMPPA VPS39 ZNF430 AHR FAT1 SHOC2 BCL2 STK38 CCT5 ESR1 PHIP GDA KATNAL1 KDM3B OXR1 ARID3B CLPTM1L AAGAB PPP3CB CBX1 HYAL2 CELF1 SMARCD2 CTBP2 FAM117B TMEM64 ZNF207 NUP107 NLK CCND3 COL4A2 P4HB PDP2 EFNA1 SNX14 PPP2R1B KRT10 RGS16 KPNA5 APBB2 FAM13A SOCS5 PDGFRA OTUD3 DDX24 APH1A MIMS1 FOXN3 UNC50 MAGI1 EN2 RPL34 UBE2V2 SNIP1 GNA12 LAMC1 TMED7 ZNFX1 EEF2 PRPF38B ZAP70 AGGF1 MGA GPR63 DAXX SORBS3 CD82 STARD7 TMED2 UPF2 CCP110 PPP2CB GOLM1 SREK1 UBE2O CDC6 MMD KLF12 SEMA6A CD46 KRT80 BAZ1B PCLO SATB1 TNPO2 SPECC1L CA2 HAUS6 MECP2 B3GNT5 PRDM4 TENT5A ANKRD40 SGTB TBC1D13 YWHAZ C2orf68 SPRY2 HOXD1 ASPM TUBB4B GNAQ UBE2B FHOD1 ZNF43 RUNX3 TMEM167A LPIN1 IGF2BP1 ENPP4 SOX4 RSL24D1 ACP1 G3BP1 CANX DUSP12 ZNF598 BSN GUCY2C B4GALT6 PTGFRN DENR DOP1B ZNG1A ANP32B POMT1 BCAS2 PDGFRB KLHDC10 SPAG5 UBA2 ZBTB45 RPL22 SLC39A10 ASAH1 SMYD2 NRP2 SCAF8 TMEM43 ADAMTS4 LYPLAL1 LSS EHMT1 SLC71A1 XPR1 PTPN1 SLIT2 MICALL1 MOV10 IREB2 TSPAN3 UBE2I SNX9 USP6NL ABRAXAS2 MMS22L DNAJC21 AARS2 RHOB RPN1 SMAD5 THNSL1 PDIK1L UBQLN2 ZNF90 KPNA1 ZFYVE21 RYBP ESCO2 MED13L IRS2 HSP90AA1 VPS4B RTL8C HNRNPA0 SASH1 ZNF148 NUTF2 GPC3 MRPL30 PPP2R3C TBC1D22B CSRNP3 LAMP1 ATP6V1E1 AGO1 CEP55 FAM107B THUMPD3 USP8 SNX4 FZD5 ZNF629 POLR2F MCUB ZMPSTE24 TMBIM6 VCPIP1 TACC3 GCC1 MAN1A1 REEP3 RAPGEF2 SUPT4H1 FILIP1L SRM RPP14 DSG2 TFAM SEC63 SMARCD3 PRPF38A DCAF12 EZR FASN TSR1 ZNF322 YARS1 CYRIA PURB EIF4E DOCK5 TRMT13 METTL3 WDR55 THOC2 IMP3 COG3 SLC4A1AP IQSEC1 TBK1 GALE NSMCE4A UQCRFS1 RPL27A CNN3 CAP2 MGAT1 IRGQ CDK2AP2 ZSWIM6 BCL6 VTA1 PHAF1 EIF3B RBMS1 IFNAR2 MAPKBP1 SERPINE1 FAM193B BNIP1 PTP4A2 BHLHE40 BACH2 CCDC47 CSE1L SRPK1 CCN1 SYDE2 MRAS RRM1 TRAF6 QSER1 NUP210 ELOVL6 HACL1 CLPTM1 ELL3 ARL6IP1 OTUD1 HIBADH TET3 XPO5 ACVR1B PGCKA1 UBIAD1 NMI MTHFD2 RRAGD SEC24B SNTB2 SEMA4D RAP1A SNRPD1 EGLN1 RTCA ASAP2 PLPBP ZNF208 ZNRF3 LPIN3 PTPN4 PGD HDLBP YTHDF1 ZGRF1 INSIG2 MAGT1 LAPTM4A CLIC4 PTER ZNF597 FOCAD CLP1 SESN3 ADAM10 USP11 CAV2 DDI2 MRPS27 TRRAP RMND5B ZER1 TBKBP1 LDLRAP1 MTHFSD PABPN1 DYNC1H1 CCT6A EIF5B CYP2J2 SPR MAPRE1 CDCA4 ARFGEF1 ERAL1 ELL LRRC59 TTI1 CHEK1 NEK6 ZRANB2 HIF1AN MRPS23 ZNF703 KBTBD6 CHUK RETREG3 MCM6 TERF2IP COL1A1 AKIRIN2 ICMT MTMR14 PAQR7 ARPC2 BAMBI PSMD8 YIPF3 ARIH2 FOXA1 GBF1 EMC3 ATP5F1B ITCH SLC2A1 CCNA2 TMEM138 NR2F2 UBXN4 UBE2Q2 ATXN2L ALDH9A1 FGF9 QTRT2 ATIC TSEN54 NCKAP1 BRD4 ZDHHC13 SOX2 SETD5 ERBB3 CUEDC1 CYTH2 SATB2 MCOLN3 TMEM45A ADIPOR1 LONP2 C6orf62 CS CSNK1D LSM2 NCOA6 PGRMC1 TTK CLU UBE2J1 RNF11 NSD2 CPSF7 FYN ACTN4 NCOA5 CHRNA5 RBP1 CKAP2 ZNF75A ZBTB11 DDX23 CCND2 NARS1 WDR36 ACTA1 EEF2KMT SF3A1 PGM2L1 EPB41L4B NAPEPLD CLNS1A TBC1D25 JCAD PLAAT3 POP7 CMTR1 GANAB TMPPE RTL8A RBBP7 PLG APPBP2 PPP1R8 ZKSCAN1 KMT2A ABT1 SETD7 NFIL3 RCN2 REXO1 PRPF40A YOD1 RFLNB COPG1 PLPP3 SLC19A2 SEMA5A MBTPS2 STOX2 PAIP2 ZNF681 SIAH2 BMI1 PDZD11 MEF2A RUNX1 OXTR PGM3 ARL8A ZNF367 CREB3L2 ATOSA PTGR3 USP47 RHOBTB3 HSPA9 ADAMTS1 P2RX7 PIGM TTL NRBP1 FBXL5 PTEN NOTCH2 AGA ZNF117 MACROD2 HERC1 MSH2 MAP2K1 HOXB3 GLUD1 VMA21 ZMYND11 NR2F6 BCR KCNJ2 KAT2B GCNT3 DUSP5 CSNK1A1 YRDC MAN2A1 RNF150 ASCC3 TOR3A ANXA5 HSPA13 RAD23B NUCKS1 ALB DPY19L4 TMEM123 CEP135 AEBP2 NOLC1 CPD RNF111 CHMP2B TNKS2 KMT5B CMKLR2 FUCA1 PPT1 SPIN1 HAUS3 ATG14 SMG5 SRSF2 SPOP CAST THAP2 NOC3L HOXB9 SMURF1 SDHB GIGYF1 NAA25 SUB1 MLX MYOF ALDH1A1 PPIG CRY2 HSDL2 XPO1 CUL3 MXD1 TMOD2 ZNF585A USP7 ZSWIM1 DYNLRB1 H2BC5 ACSL3 RAB21 CTSA ING2 LRIF1 TECPR2 WDR59 PPA2 UBTD2 MTMR6 RFX5 UGCG DRAM1 ULK1 GLTP JOSD1 PRRC1 MGAT2 SLC25A5 MTF2 ICE1 DNAJB6 SKI SF1 LMBRD2 DDX17 MED26 NCAPD2 ZFP36L2 L3MBTL2 INTS5 TGFBR2 VAMP3 KIAA1586 SPRYD4 PHC3 AARS1 SEMA7A ATXN7L1 PAX9 NSD1 OSMR HINT1 HNRNPL VPS36 FIP1L1 FLNC ATP13A3 SERPINB9 AAK1 SRP54 B4GAT1 SFXN1 UBE3C MCM9 ZC2HC1A GORASP2 PGGT1B IBA57 ANKRD52 CHST3 DDX3X CPEB3 SPRED1 RNF166 CKAP5 BTG2 SMCR8 EIF1AX AFF3 MED8 PPTC7 CHST15 NDUFS2 BRMS1L IVNS1ABP ASXL2 KLF2 SIRAL2 ZBED3 STYX R3HCC1L NFKBIZ PCBP1 MMGT1 KLHL28 CDC25A PXDN CD38 HOXA3 FAT4 P3H2 DOCK1 SEC23B STX16 CNTNAP3 ARHGAP35 TMEM167B NPC1 CHAF1A MRPL51 SLC26A1 ZNF644 NKRF RPAP2 DNAJA1 PCYT1A SOCS1 TRIB2 MCU APBA2 TMX3 PLEC GATA6 USP42 PPP1R12C TMEM38B ZBTB14 ATP6AP1 SOX9 TAB2 DENND5B PIK3C2B BCL2L2 TRAPPC10 VCPKMT CCNE2 LRRC58 CMTR2 GLCCI1 RNF187 EEIG1 CGNL1 LUC7L2 HSPG2 IQGAP1 ZBTB39 SCARB1 ETFA EXOC1 HBP1 PRKAA2 ARRDC3 AMMECR1L COQ8A HSPA5 SRSF6 RCC1 SNTB1 NUP188 HDAC3 CFL1 CRLF3 RAP2B ZFP91 CDR2L DMXL1 CHMP6 ORC2 SERTAD2 ZNF676 CLN6 SPRY1 SPEN THOC5 TANC1 G2E3 ATP6V0E1 CDKN1B NCAPD3 HOXA5 TMEM33 DYNC2H1 ANXA4 PIK3R2 PCMTD1 CDK2 AGT CCNE1 NIFK RBSN ZNF675 NIBAN1 TMOD3 CLDN2 CD2AP ARSK XPNPEP3 RBBP5 GMNN MTMR3 ATF1 CHD7 POFUT1 DDB1 SCN9A AGTPBP1 FASTKD5 LTAP1 CCL20 PIK3CA ERO1A TMEM168 PTPA TOR1A ADPGK ARL1 KRIT1 PSME4 LMBR1L DUSP10 STAC SPPL3 TGIF2 GAS1 SMAD1 RALGPS2 C2orf69 MED13 GTF2A1 GSC CDC42SE1 TRIAP1 KLHL18 HSPA14 EGFR FXR1 ZNF329 PSIP1 PRR11 CCNG1 CTTNBP2NL GSK3B LMNB1 C7orf25 KLF5 MFN1 LYRM1 PHACTR2 DAZAP2 DHX38 PDCD4 BLOC1S6 NCKIPSD FAABTP COX7A2 LHX4 TSPYL1 RAN GOLT1A ELAVL1 SLAIN1 RLIG1 MTMR12 ZNF532 DEDD ZDHHC7 MGAT4A DCUN1D3 EEF1A1 ZNF136 TNFAIP3 IFRD1 TOR1AIP2 MTDH DHX34 CAB39 EIF3CL LSM3 NIP7 PPP2R3A MED1 RAB11FIP5 VEZT LMTK2 RDH10 THOP1 SPICE1 CDC50A AKAP8 CD200R1 GEMIN8 ATG4C UTP20 ZNF121 CMIP ATP5MC3 BACE1 EIF4G2 DNAH6 VASN ZBTB18 DHX15 SNAPC4 SFT2D3 ACP2 CDON PBK KIF13A LIG4 TNIP2 WNK3 ZIC5 DNAJC13 MYL12A TM9SF4 NEDD1 EDEM1 CGN DENND3 MSRB3 YWHAG ADCY3 PTCD3 RIOK1 LIN28A ARPP19 CERK WSB2 SOD2 PEA15 ENPP5 INTS15 SMURF2 AGBL5 MKLN1 NEK7 EIF3L TADA3 BOD1L1 PPP1CB JAG1 PPIA FBXW11 ZFPL1 RXRA NUP133 EIF2S2 ZXDA MAF1 PPP1R15B KIAA0930 OTULIN TRAF4 BNIP3L PPA1 GNS UBE2A POLR3D DNMT1 HK1 SLC12A7 TUBA1B TMEM127 HDAC1 NPAT CDC5L MSMO1 SMARCD1 RUSC1 MYBL1 KLF9 TMTC1 RRP36 WWP2 CTDSP1 MKRN3 PLAGL2 MTMR2 COIL GBP3 C6orf120 RICTOR VHL TBCCD1 UTRN NFKBIA DLGAP5 FNBP4 TRIM35 ZNF217 MOB3C MYCN POLDIP2 RTL6 SPIRE1 MAT2A CDADC1 NF1 MRPS2 SPOPL RRAGA MUC15 MSANTD3 C2orf72 PSMD1 FIGN S100P SIN3A USP24 TMEM212 IRAK2 MEGF9 LYPD6 WDR82 CACUL1 TRIP10 MIB1 SH3PXD2A SERTAD3 RAD9A SMO DMD ZNF354B KCTD10 CPSF6 USP34 FLVCR1 HLTF EFNA5 SH3GLB1 TAF2 ODC1 ARL5B PAFAH1B1 SUMO3 CAVIN1 REV1 ABHD6 EIF4EBP1 ADRA2C LANCL1 SPINT2 TIAM1 TMEM143 STK35 TOB2 RAB13 BIRC6 ZMYM4 TMED4 SLC38A9 DCBLD2 ARAF BCL9L MAPK6 SESN1 CMTM6 PSMB4 IRF9 DLX2 ETV3 ZBED4 A2M RAB2B PHLDB2 RPL23A COPS2 CHSY1 TPCN1 DDX5 ADAMTS16 ACTR10 STXBP4 TUSC2 MKI67 MYSM1 ABCF2 EEF2K PAXIP1 CCDC80 POLR1A CCN5 ANKHD1 INPP4B IPO9 DDHD2 ATXN1 NIPAL1 POLR2J ZNF460 MGLL BUD23 POLE4 FAM241A XRCC2 ZNF620 BRF2 PHF3 MON1B MSN RGS2 SLC45A3 CCNI PRKRA SPTBN1 CYP26B1 PSAT1 UBXN2A ZNF100 FKTN RBM25 COL3A1 UBE4A CNOT7 PHF13 SLITRK5 GRAMD2A RIMOC1 CDK5R1 ZCCHC9 ADAM9 FUT8 POMZP3 ITGB8 CENPA CHRM3 HNRNPUL2 SPTLC1 HSPA12A CAMK2N1 FOXO1 VCL RASA1 SIKE1 HCFC2 RASSF3 ANKRD13C RBBP6 STRIP1 CIP2A PEX13 EIF3I FOXK2 NUCLEOLIN SMU1 FRS2 NLN FAXC CLK1 POGK QRICH1 EMC7 P2RY1 CCND1 ARHGAP19 PDE12 HES1 F2RL1 ACER2 TIPRL ARFGEF2 TMEM106B MID1 NR1D2 RUMY1 ARHGAP21 C5orf22 ID2 MED21 AGO2 ZNF621 MYRF KIAA1958 NSD3 JAK1 DBF4 AKAP13 DCBLD1 YBX1 TP53INP2 PLD3 PON1 BICRA BPTF S100PBP MCCC2 EGLN3 RAP1B MARCHF6 RAB22A DPY19L1 DERL1 ZNF573 SOCS3 TFAP2C E2F1 EVA1B USP31 MTUS1 TRAPPC13 COL5A2 KMT2D RARS1 ZNF431 TBCEL PKDCC SLC17A3 HNRNPM SHMT2 SALL4 FSCN1 PLEKHA6 MRPS9 ALAD RND3 GALNT18 PPP1CC CAD AIP RFX1 SLC40A1 ROCK1 ARMC8 SDE2 AFP GNAI3 IFNG TLR3 WAPL SPTY2D1 MLEC KANK1 JPT2 ELK4 F2R MTREX ADPRS PLCG1 UBR4 CTBP1 PAK2 GCLM ATP1B1 FAR1 PROS1 ZNF496 CLTC GJA1 CDCA7L VPS25 PHB1 TAF13 TBC1D20 DPM2 SEC24A SNRNP200 NHLRC2 RNF139 GAK AKAP10 DCAF15 TCF7L1 CLDN1 PPDPF CSTF2T NEMF PRRG4 ERBIN CTDSPL ATP5F1C DIP2B MINK1 EIF2S3 ATP5MG SYNJ2BP CTNNB1 HUWE1 GEMIN5 CCT8 CAND1 DNAJB9 DLD RFX3 GOLGA2 CNIH1 STK17B PBRM1 CPT1A SMC5 FSAF1 SAMD12 TMEM87A NFATC2 SLC7A1 AKAP11 PTMA LPCAT1 SLC39A8 SSR1 SEH1L ZNF829 PYGO2 SCAMP2 KIF2C VCP CCAR2 ZNF324 UBXN1 CASP2 RECK ZNF414 SLC7A2 DUSP6 KIF5A PKP4 CTDNEP1 ARRB1 IGF2R CAPNS1 FERMT1 FBXO5 MCL1 SDC4 PI3 CCDC137 CENPN RACGAP1 RNF216 ITGA5 CCR7 GUCY1A1 SREBF2 PDIA3 PPP2CA UTP3 TAF4 LCP1 NAP1L1 XRCC5 ABHD3 TRMO STAT3 PANK3 PTK2 RCOR1 MBD6 LMO7 AP3S2 PDZK1 ARHGEF26 USP36 AFF4 RMDN3 HK2 CBX5 ZFPM2 PIK3R4 SEL1L CDS2 TRIM41 C9orf40 HNRNPA2B1 RNF8 AKT1 AKR7A2 ANKIB1 TOMM70 GMPPB TMEM183A TMEM41B VDAC2 AP3M1 TUBGCP3 ZNF830 FIG4 WASF3 FEM1C ARF6 ASH1L TTC3 PITX1 TLR7 FLOT1 TASOR2 DDX54 KLF3 TRA2B MMP2 TMEM38A PNN TAB3 SEC62 DRC4 RAI1 PRKAA1 PGK1 NRAS ASF1A XPO4 ZNF451 DNAJB11 CTSC PARP16 EPRS1 WRN ANLN RNF26 THBS1 PRRC2C F11R WDCP PPM1A KPNA4 PSMB2 LRRC8B ASAP1 ELF2 EVI5 RPS6KA1 CROT ESYT2 TMEM248 NMT1 MAPK1IP1L CCDC97 NUFIP2 AVL9 NUDT19 MYH9 GTSE1 FAM199X PSMD2 LZTS3 TENT4A HNRNPR AHSA1 ILF3 GPR155 PKM SNRNP48 KLF4 UNC13D PFN1 SUPT16H PPP6R1 KIF5B ARID5B COL8A1 FEN1 SIRT1 STX4 IER5 STC2 SUSD6 FGD4 C10orf88 RNF168 THBS2 DEGS1 CDC37L1 TOP1 TMEM267 KLHL15 BCAP29 KLF10 BMP2K CIAO1 CAMSAP3 GOLGA1 KIFAP3 CDC23 CNN2 MTMR10 GNAI2 CCNG2 AXIN2 ZRANB1 MYO10 SERINC3 LAMA5 DUS1L USP16 YWHAQ CCZ1B SOWAHC ACVR2A SACK1G PCIF1 EIF2AK1 ANO8 RAD54L2 ZDBF2 SMARCC1 ARHGAP11A PRX GATM HSDL1 ESPL1 RPS27A FUT4 HYCC2 CMPK1 CCT3 LRP6 ATP6V1G1 CENPQ BRI3BP KLHL42 ZBTB2 NUP42 UBE2F ZNF264 PLAG1 PTBP2 GYS1 PLXNA1 EXTL2 CMTM3 TAOK1 SRSF9 DNAJC8 EXOC5 LEPROT CALM2 CNOT6 MIEF1 SOCS6 DNAJC11 CHRM1 PKIA C5 IL15 EMID1 ALDH3A2 USP46 GPAM CARNMT1 GCH1 TXNL1 PLBD2 FHIP2A APOB LONRF1 ZNF567 XIAP MAN1A2 DVL3 MOB1A COL4A3 WTAP SZRD1 UBL3 ZC3H3 PURA HSPA1L NUAK2 EXOC3L4 MRPL58 STAU1 GNG12 TUBB2A TRIM71 RTN4 RGP1 FTL S1PR1 NREP SOWAHA NT5C2 ACTA2 ZNF770 CEP350 ARIH1 TIGAR ACVR2B MED12L BTAF1 MTMR9 DDIT4 MLH3 CARD10 DKC1 BHMT2 FBXO32 BCL2L1 FAM135A SP4 C2orf42 ZNF700 FOXN2 PPP2R1A PFKP NCAPG EXOSC2 CHST12 ALOX5AP ZNF776 ARHGAP1 PTPRE EPHA4 ZNF704 MOB1B TRIM36 LTN1 RAB11FIP1 MAP3K9 SLC41A1 ZC3H13 ZNF106 TRMT5 PAQR5 RFFL RALBP1 PPRC1 HNRNPUL1 NOB1 PEDS1-UBE2V1 XYLT2 TRIM14 ARL6IP6 PYGB GLRX3 MBNL2 RPRD1B NNT SUZ12 B4GALT5 TNRC18 SAR1A NAPG RHPN2 HOOK3 MAPK1 DDX60L ITPRID2 LASP1 EHBP1 C1orf174 KCMF1 GPSM2 PAPSS2 PSMD4 ADD3 TMED10 EGR1 POLQ CDC40 ZFHX3 YWHAE CHD6 ZFYVE26 ROCK2 RRP1B DUSP1 TMEM192 PAWR ENC1 TOMM20 FKBP4 DLAT MRPL37 HMGCS1 TMF1 POMK ODR4 OTUD6B DTD2 ENTREP2 ZBTB38 WDR7 TRNAU1AP SERPINB5 STK40 KCNB1 AP3B1 CNST NME4 RAF1 UBN2 PRKD3 FN3KRP GPAT4 NRF1 BAZ2A HPRT1 FRK RAB12 GPR137C PNRC1 ASB3 IPMK RABL3 MFN2 ZBTB7A DIPK1A STK33 RUBCN PBXIP1 ZBTB41 UTP25 CEP76 GRINA ANKRD50 TARS1 IDI1 PIK3R1 ATF6 CTPS2 ATXN7L2 CDT1 PSMC2 FBXL3 MORC3 COX5A KDM3A SGMS2 MICU3 RNF19A UBE2K BLMH ZNF267 NCBP1 RAB5A FBLN1 EYA3 SSX2IP ZNF614 CCAR1 TSPAN1 IRF8 ZC3H4 LRRC8D MAPK14 TTLL12 AGPAT3 RAB3GAP1 ADSS2 ERRFI1 SH3BGRL2 DESI2 CAPZA2 HMMR DNMT3A MORC2 PPP6C SFT2D1 USP37 FOXO3 GRK3 MEIS1 SLC38A2 ZNF708 IFIT5 ZNF248 ZNF44 NECAP1 ZCCHC4 NODAL RALY AKIRIN1 RNMT E2F5 NDUFC2 CALM3 SLC35A2 SLC16A9 ARL2 SIPA1L3 SCD NMT2 HSPA8 MAML1 MAML2 TMEM245 BAG4 LIN7C TCF12 USP33 GARS1 ASB7 TCF20 SESN2 CBX2 CEPT1 RFK NIPSNAP1 FRMD6 RBL2 SART3 ABCA1 THRA MAP4K3 BRD10 CRKL MTPN EIF5 CYRIB PAM ID4 TIRAP KANSL3 CXCL2 ATP8B2 CCR6 PRELID2 B4GALT1 MTTP FAM50B EPHA2 MAPRE2 SQSTM1 DPYSL3 SRSF1 SLAIN2 PPM1G SOAT1 PIAS1 ZNF711 COL2A1 POGZ MUL1 HAS2 UQCRH ABHD17B LDHB HOXD10 TANC2 MCM3 CLINT1 RGS3 PLEKHA3 SMARCA5 YIPF5 CCDC50 NUAK1 UTP6 NCOA1 LPAR1 MOB3B CPNE1 TMTC4 YTHDC1 HRH1 LARP4B GLIPR1 HNRNPA1 TRIM8 INTS14 ATG2B NUP54 FKBP10 ANKRD42 MAD2L1 NR2C2 DENND6A RUSC2 SETD2 ARL4C WDR26 TXNDC9 TRIB1 PDCD10 CORO1A GNA13 BAZ2B SIPA1L2 TNFRSF21 LMNB2 CENPF GPATCH8 ARF3 DNAJC1 HMGCR HAS3 MED28 HHEX TSG101 SLC9A2 PKNOX1 DRAM2 IGSF8 PRKCE ISG20L2 CLCC1 ELOVL2 DPYSL2 SLC35D1 RUNDC1 CLASP1 BCL3 NFIA JUN NUBP1 ABHD17C ZDHHC21 CDH1 SLC39A14 MSL2 TCAF1
Column: supplementary_data_table_bbae678.xlsx-Figure_5-Gene_Name

Paper: PMC11685103 (part 2 of 2)
